Source: Rummagene, which extracts columns of genes from supplementary tables. Genes are given as human symbols even where the study used another organism, and not in the table's order.

Genes (42): ADRB2 ANXA2 APOL1 AQP1 AVPR1A BCL11A BMP6 CACNA2D3 COMMD7 COMT DRD2 DRD3 ECE1 EDN1 ERG FAAH G6PD GCH1 GSTM1 HBG2 IL1A ITGAV KCNJ6 KCNS1 MBL2 MTHFR MYB NOS1 NOS3 NR3C1 OPRM1 PDS5B PKLR PLSCR4 PNMT STARD13 TBC1D1 TGFBR2 TGFBR3 TRPA1 UGT2B7 VEGFA
Column: ijms-26-04456.nxml-Table_1-GDM

Paper: PMC12072568
